Paper: PMC3463724
Gene lists read by software from the paper's tables and supplementary files (Rummagene). Names were converted to human gene symbols, whatever the organism studied; row order is not kept.

Column: v1.xml-Table_3-Unnamed_0
Genes (8): IL1RN, IL12A, IL2RB, IL4R, IL6, IL10RB, IL2, IL12RB2
